Source: Rummagene, which extracts columns of genes from supplementary tables. Genes are given as human symbols even where the study used another organism, and not in the table's order.

Genes (6): TJP1, OCLN, FFAR2, HCAR2, FFAR3, GAPDH
Column: elife-81858-supp1.docx-0-Gene
Caption: was used for reverse transcription. Information regarding the primers used is available in the **Supplementary file 1**  Primers sequences used for real-time PCR

Paper: PMC10121221
